Source: Rummagene, which extracts columns of genes from supplementary tables. Genes are given as human symbols even where the study used another organism, and not in the table's order.

Genes (5): APP, HTT, MAPT, SNCA, SOD1
Column: diseases-06-00074.nxml--Gene_Mutations

Paper: PMC6164475
